Paper: PMC6159229
Gene lists read by software from the paper's tables and supplementary files (Rummagene). Names were converted to human gene symbols, whatever the organism studied; row order is not kept.

Column: v1.xml-Table_2-Gene
Genes (6): C2CD4B ZNF512 SUPT7L PROX1 GPN1 SLC4A1AP
